Paper: PMC5587329
Gene lists read by software from the paper's tables and supplementary files (Rummagene). Names were converted to human gene symbols, whatever the organism studied; row order is not kept.

Column: pone.0183908.s004.xlsx-S2_Table-Unnamed_3
Caption: differentially regulated compared to the no-disease group, with 25 upregulated and 14 downregulated proteins (**S2 Table**)  Differentially expressed proteins in islets from non-diabetic and AAB+ cases.(XLSX)  Click here for additional data file
Genes (38): GSTP1 COA3 S100A10 ALDH1A1 RBP1 PRDX4 RPS14 HNRNPUL1 PNLIP SYCN CTRL PNLIPRP1 SPINK1 PGM1 CELA3B LUM GATM GAA GLOD4 PPA1 COL14A1 ABHD14B CAV1 COL1A1 STAT3 CMBL BLVRB ECHDC3 CPQ ADH1B CD99 PGAM1 VAT1 SOD1 SCG2 REG1B PSMB6 CUZD1

Column: pone.0183908.s006.xlsx-Master_List_AAB_vs_ND-Unnamed_5; pone.0183908.s006.xlsx-Master_List_T1D_vs_ND-Unnamed_5
Caption: protein/peptide intensities for all the peptides that were quantified in the study is provided (**S4 Table**)  Qualitative and quantitative comparisons between non-diabetes versus autoantibody cases and T1D cases.(XLSX)  Click here for additional data file
Genes (1348): DDAH1 PFKM PAFAH1B1 NDUFB4 MANF MAOA STXBP1 VWA1 CDK16 TUBB6 CDC50A CELA3B LDHA CAVIN1 SEC61B MTDH CISD2 TOR1AIP1 PRDX3 QPCT ATP6V1B2 MAP4 SUB1 EMILIN1 ANP32B GSR AOX1 RPL4 PREB LRPPRC PGLS TPR CCDC47 HNRNPU PRXL2A RDH11 PCBP1 CBX3 SEC23IP NME1 HSPA4 CHCHD3 GAPDH PABPN1 GAMT PAPSS1 NARS1 CTRC REEP5 EPB41L3 VARS1 PFN1 TF DPM1 CD63 EHD2 COL4A1 AGFG1 RPS20 VPS35 RPS13 ATP5PB DCPS EML4 SH3BGRL3 DPP7 SEC23A PFKP VCP EMD XPO1 UGGT1 MVP CHGB MPRIP TNS1 MARCKS PRKCSH PIN1 TMED10 COX4I1 RDX OBSCN CPQ XPNPEP1 ATP5F1D LGALS3 DLAT CRYZ COPZ1 PSMA3 RPS6KA3 FLII NID2 ZMPSTE24 MAPK1 ALDH1L2 PMM2 MSN ACBD3 ECHS1 HADHA SPCS1 DPYSL2 PSMD6 S100A10 ARHGDIA FAM3C BKGD RPL18A ARL1 CYB5A TOMM22 RPL27A SMC1A UQCRH RUVBL2 NIPSNAP3A SSBP1 ENOPH1 NDUFS2 CAPN2 INS ATL3 REG3A LEMD2 CKB SSB HDGFL3 HSP90B1 DNAJA1 MACROH2A2 TFG SRSF9 DKC1 RAD23B C1QBP TMEM109 GATM TXNL1 TGFBI ANXA6 GSTM2 PCYOX1 VAPB FH CD59 PSMD3 HNRNPH1 MAP2K1 NDRG2 CTTN LTA4H YWHAB ACLY HP SUCLA2 RPS12 MAPRE3 BCAP31 HNRNPA0 RECQL HACD3 GNB1 LAMC1 NPC2 NUP205 EIF4A1 PSMD7 RPLP2 CELA2A BCL2L13 FGB ALDH9A1 ARF4 AK1 RPL10 ARPC1A APOBEC2 LRRC47 ADH5 VDAC2 CAPZA1 RNH1 CCT6A DDB1 AIMP1 GGT5 ARL6IP5 STX12 COXFA4 ARHGAP1 RALA SCAMP1 HDLBP SRSF1 FLNA PSMD4 BCAT2 VTN EIF3L OCIAD1 CYC1 DBT ATP6V1C1 FARSB NDUFB10 MAPRE1 SPCS3 RPL31 IVD HPRT1 ATP5F1C FTH1 DLD SAMHD1 OGN CS SLC25A1 GRPEL1 CDC42 ORM1 LONP1 SCARB2 STIP1 RRBP1 VAMP3 PPP2R1A GNG12 PSMA6 ISYNA1 APOA1 COPA SRP9 CAV1 SMC3 AP1S1 USP24 CMPK1 MTCH1 GPI GNAS DHX9 NIPSNAP1 ACP3 RPS27 RPS25 CPNE3 PSMC2 GSTP1 PRPF19 SLC25A13 ARPC5 CKAP4 CLTC LGALS4 DLG1 ADH1B ALAD PDLIM5 GNMT MACF1 API5 GMPPA SERPINA3 RAB14 HNRNPA2B1 TMEM214 CAB39 CLTB SND1 ATP6V1A DLST KPNB1 TSLIG3B ME2 PRSS2 PARVA TPT1 UGDH RTN4 RUVBL1 TWF1 H1-10 FTL NIBAN1 CTSB TP53BP1 EIF2S2 RPS9 SOD1 HBB SRSF3 CRH DES ATP5F1A SH3GLB1 VCL OXSR1 CAPZB SRSF2 PSMD13 RAB3C TCP1 CANX PEBP1 SLC3A2 MRPS22 GPD1 PTGES3 FBL DSTN SDHA NAPA ILK SYNE2 BZW1 ERH TLN1 CTNND1 ACO2 SERPINI2 RPS27L ALG2 ERP29 HMGN1 SOD2 PLA2G1B SEC11A PSMC5 UBE2I PAFAH1B2 RPS23 PFN2 PDCD6IP PLS3 MXRA7 REG1A NCKAP1 PGRMC2 SCRN1 C9 SPINK1 BANF1 SNTB1 HUWE1 TINAGL1 ACTG1 ABHD14B LAMP2 TOMM70 LAMA5 A2M KARS1 UBTF SFXN1 ACTR3 PLEC AKR7A3 DPP4 RAN GP2 UBA2 SLC25A4 CRAT COPS2 IGFBP2 PPA2 DDX17 ARPC3 GET3 RTCB AP2A2 PSMB1 MAGEB3 DDRGK1 RPL23 PRSS1 GDI1 FAT1 DCN HIBADH TMED4 PSMC3 EIF3J ESD EIF3M TSTD1 SCG5 CPB1 OTULINL CBX5 HMGB2 CTNNBL1 TIMP1 FAM120A PSME2 RTRAF TARS1 NDUFA7 ARL3 MTCH2 RPL15 CNOT1 NSFL1C KRT18 RPL5 RPN2 SORBS2 UTRN PRKAR2A NDUFA9 ALDH1A1 NHERF1 MATR3 FKBP5 APOO MACROD1 PDHB ANXA3 MMUT NUCB1 MYO1C CTRB2 BLVRB RPL21 MECP2 DNPEP CCT4 ATP6V0A1 STT3B RPL7A PPT1 DHRS7 B2M ANP32A COPS6 TMPO IARS1 EWSR1 SERPINA1 IDH3A KLK1 COL1A1 PSPC1 CALU SRRM2 GAA CELA3A LCP1 SEC23B GDA SYNE1 CLIP2 ABCF1 CAP1 MOGS DCTN2 GSTM3 BUB3 ECH1 TOP2B PLCXD3 PFKFB2 CDK5RAP3 ARPC1B CAGE1 NSF CPA1 EIF6 ERP27 NPTX2 PDIA6 STOML2 CTSZ IGFBP7 ERLEC1 ATP6V1F S100A8 CNPY2 CSE1L TPD52 PDXDC1 TRAM1 USP14 APOE ARG2 CDH1 RNPEP SLC37A4 SCG2 DNAJC3 GSN CPE COL5A1 TM9SF2 ILF2 USP7 PAICS ACP1 GSTA2 PARK7 CPD STAT1 XRCC6 RPL29 PSMC6 SEC31A PRMT1 SRP68 SLC25A6 PDCD5 YWHAG TECR TMSB4X CA2 ATP5MG SRP72 ATP6V1D TPPP3 IDH3B TUFM RPL8 EPHX2 PDIA2 CCT2 EIF4B GPS1 SEC22B RPS6 CLPS KHDRBS1 RAB7A COL18A1 SDHB RPH3AL PA2G4 MIF RABL6 ALDOC GBE1 DSP ACO1 RAB10 HSPA13 MT-CO2 LMNA ANXA11 GANAB NCSTN PGM2 COL3A1 RPS15A TBCA CDC37 ASAH1 MAT2A MYO6 HNRNPUL1 TNPO1 GSTK1 LRRC59 ACTR1A CMBL QDPR PSMD8 TMED2 SYNCRIP RO60 ENO1 ALDH2 RBMX CLTA PSMC4 NUP62 HEBP1 SNX6 PNLIPRP1 SNX3 ECHDC3 ANXA7 FUBP1 PARP1 PKP2 NAMPT RPS18 HNRNPM RPL9 SFPQ VTA1 TMED5 ALDOA PSMB6 PDCD4 ATP5PD PGRMC1 VWA5A ATP5F1B SH3BGRL RPL32 MYH9 IQGAP1 RAB1A CHGA SNU13 DIAPH1 EIF4A3 GNL1 SRM IDH3G PCBD1 CTBP1 PSMD11 ATP1B1 ELAPOR1 PTPRN2 TM9SF3 PHGDH IARS2 EIF3A NNT AFG3L2 DNM2 CAT TPP1 ACADM ALCAM PRKRA AHNAK ATP1A1 EIF4A2 SRP14 COX5B RCN1 RPL14 KTN1 GMPPB CARS1 HDGF TKT ARVCF COTL1 AK3 VAC14 SST PCMT1 ACTN1 STX1A XRCC5 ALG5 FAM162A MLEC BCLAF1 ASL CCT5 VAT1L TXN CPA2 ADAR NDUFV1 BGN ACAA2 RAB3B USP5 PKM NOP56 STT3A ACADVL RPL27 COL15A1 CST3 COX7A2 RPS15 PLIN3 PRDX5 PSMB7 YWHAH EIF3D NUCLEOLIN SSR4 NENF SLC25A5 SACM1L KCTD12 ABAT HSPG2 AHCYL1 C3 DCTN4 EIF4G1 SNX2 SARDH CPT2 OSBP ANXA1 SCGN EPHX1 CLU NUMA1 DYNC1H1 CLIC1 RPL18 UCHL1 STAT3 TUBB3 RPS5 ATP2B1 COX6B1 EIF3E ACSL1 GDI2 COPG1 AKR7A2 TPI1 IST1 OTUB1 PTMA PRKDC CRIP2 PSMA2 ADD1 ATP9A VDAC3 PPP1CB RPS7 LARS1 DYNC1LI2 TRA2A ACAD9 ALDH1B1 STRAP HDHD2 SET VPS26B DYNC1I2 AP2B1 TSN COL6A3 IDH2 EFTUD2 EPRS1 FLNB MESD COASY ASPH AP1G1 HID1 ATP2A2 LDHB NID1 ARL8A LMNB2 FKBP3 SQOR ATP6V1G1 HSPB6 SSRP1 ETFB TXNDC5 UBA1 USP9X COPS3 RPS3 RPL28 HNRNPD HAGH ERO1A PNLIP MGST3 TPD52L2 RAP1B TRA2B HSD17B10 TMX1 GOT1 SERPINH1 PSMD1 H1-2 RPL10A OLA1 SF3A1 RBM39 PSMD5 IMMT TXNRD1 ITGB1 EEFSEC EZR PURB HSD17B4 PSMF1 CAPNS1 CCAR2 NDUFA12 PCSK1 EIF3H PAM LAP3 PSMA1 PSMA5 TTR SCG3 TIMM44 FKBP2 CSRP1 SERPINB1 PDIA4 AP1B1 EEF1G NUCKS1 HNRNPR CADM1 MIA3 RPL34 PDLIM1 SNRNP200 AK2 AMY2A SEC61A1 SELENBP1 LOXL4 HSPD1 HSPB1 GCDH GART PABPC4 SGPL1 GCN1 MYL6 H1-5 NANS COPB2 GTF2I DDX5 GLS TAGLN2 SUGT1 PGD EPM2AIP1 FKBP4 PSMB3 CEL SRP54 NME3 ATP6V1E1 FKBP11 DERA DBNL CAPZA2 EIF3I RPS24 SYT7 COX6C SLC25A12 ALDOB SUPT16H CD99 H4C1 PSAP SYCN CALD1 CMAS CTSD ODF2 SEC24C PPIA IQGAP2 SUMF2 PHB2 JUP PRDX2 TRAP1 SOD3 APOH TRIM28 DECR1 PURA STARD10 RPL35 PITRM1 TRIM25 RTCA RPS21 ELOC PRSS3 GC ARHGDIB SURF4 SHMT2 TST TUBA4A RACK1 SF3B2 PTPN11 UQCRC2 RARS1 LMAN2 KLC2 SPTBN1 PNPO RAB3A NUDT21 BCAM CAPRIN1 EML2 TBCB RAB21 HIBCH PLPBP HSD17B12 UFC1 ALDH1L1 LAMP1 LGALS3BP DARS1 PSAT1 HSPA8 MYO1B CTNNA1 GFPT1 SEPHS1 EHD4 IDH1 IPO5 PPIB HNRNPH3 ETFA OPA1 ARCN1 THRAP3 AP2M1 DNAH5 FTO U2AF2 EIF2S1 GYG1 CLINT1 PPP1R7 PBLD RPL11 MYH11 LMNB1 SARNP AKR1A1 ABCE1 PTBP1 LAMB1 TPM3 MYO3A COPB1 PRDX1 RPS19 NDUFS1 EEF1B2 SUCLG2 PCK2 PLD3 SNRPE EIF3F CTRL PSMD2 RPL6 UFL1 PNLIPRP2 APOL2 LMAN1 RPS4X ZNF207 MYO1D TUBB2A HSP90AB1 HNRNPAB FLOT1 GLG1 COL14A1 RBP1 NOP58 SNRPA1 LPP APMAP COL5A2 LGALS2 RAB27A RAB3D ABHD10 KHSRP PSMD12 MYH10 AMY2B FIS1 SEC63 PDHA1 CAPN1 SUN2 HNRNPL TALDO1 SF3B3 KIF5B ATP8A1 HYOU1 RPL38 PRDX4 EFHD2 RPL7 DEK PSMB4 TMEM97 LAMA4 LHPP RPL35A NAGK ENPP2 SRSF7 SSR1 AMPH PDCD6 RPS11 MAN1A1 SRPRA TMEM205 RPL3 UGP2 MDH2 LASP1 RPS2 CFL1 REG1B GPD2 NDUFA10 CADPS ILF3 FGA RPRD1B AKAP12 MACROH2A1 FGG CHD4 LUM RTN3 CUZD1 ETFDH PSMA4 NDUFB9 SNRPD1 UBE2M TMT1A SPTAN1 CORO1B COL6A2 RPLP1 MAP2 HBA1 RPL36 COX5A PRPSAP2 GAD2 LANCL1 S100A11 RPL12 TAGLN3 PHPT1 CDO1 TOLLIP PSMB5 MDH1 PGAM1 RTN1 GNS TMX4 ISOC1 FASN LSM8 RPL13 AP3D1 H1-0 TXNDC17 YWHAQ ERP44 DHX15 SDF4 CRYL1 MAT2B HADH GATD3 ANPEP STXBP5 SERBP1 GOLGB1 GHRL EIF4G2 TAGLN RPS3A LGALS1 SLC4A4 SF3B1 SNRPD2 YBX1 SUCLG1 PUF60 ENO2 PFKL ANXA5 CHID1 SCFD1 AP1M2 UQCRC1 SART3 NAXE SLC25A24 FARSA NAP1L1 ERGIC1 UFM1 CD44 BCKDHA RPA3 ESYT1 SPR GLO1 PRDX6 TUBB8 SORD TARDBP NPM1 PCSK1N YWHAE VPS13C ATP5PO ASB9 COQ6 TM9SF4 USO1 PDS5B TUBA1B NAP1L4 NDUFS3 SCLY ATP5ME COL26A1 MCCC1 MTO1 MAOB APEX1 EEF2 SAMM50 EIF3B EPB41L1 ARFIP1 PCCA SFN RFC2 SEC24D DDX1 ADH1C CYB5R3 SERPINC1 PLVAP HP1BP3 KATNAL2 CTNNB1 PYGB DNM1L VIM AOC3 RPL19 CCT7 EIF5 HNRNPA3 SERPINB6 GSTT1 SRI WARS1 TBL2 GCG ACTR2 IMPDH2 AHCY MYDGF NDUFB1 HNRNPDL NIBAN2 COL4A2 RPN1 SYP TYMP WASHC5 DNAJB11 PTPRN HSP90AA1 RPS8 APRT SLC25A3 ASPN TMEM43 SSR3 DAD1 COA3 ELAVL1 COPE RBP4 ENPP1 PPA1 PGM1 AGRN LAMA2 GNA11 ATP13A1 PTMS ANXA4 RBM25 NUTF2 ATIC DDOST ALDH7A1 TUBB4B CSTB MTHFD1 PSMB2 PACSIN2 RPL24 COL6A1 ERO1B S100A9 NDUFV2 HEXB G3BP2 CAPG PSMC1 VAPA HSPA5 APPL1 PDXK LAMB2 RHOT1 HSPA9 HMGA1 SRPRB ATP6AP2 WDR1 NACA ARFGAP3 UBLCP1 NPEPPS PSME1 FBP1 HNRNPK TPM1 DPEP1 HNRNPH2 FDPS ETF1 PRELP AIFM1 DAZAP1 ATP2A3 MAP1B DDX6 NCLN PAPSS2 ATP6V1H ACAT1 RPL22 SLC25A11 SNRPD3 RPS28 EEF1A2 LRBA VWA5B2 MPO HLA-A ALDH3A2 EEF1D GOT2 TGM2 TMED9 HARS1 TPM2 COL1A2 RPL30 GNAO1 VDAC1 NDUFA5 YARS1 ARPC2 AARS1 GSTO1 RBM8A RBM14 NAXD RAB2A CISD1 PCSK2 ADD3 HSDL2 FXR1 FABP5 PHB1 PTPA ALDH6A1 P4HB CCT8 EIF3G CALR RPL23A TPM4 SEC13 CAND1 UPF1 SNRNP70 UQCR10 NDUFS5 DBI PDIA3 VGF NONO OGDH ALYREF COPS5 CCT3 HADHB PGK1 CPNE1 SPCS2 CIRBP MYH14 AMPD2 GLOD4 ALDH18A1 CNDP2 TUBB VAT1 CNP ECI2 CRMP1 AZGP1 ACTN4 RPS14 FBN1 CYB5R1 CYCS SORL1 ATP6V0D1 EIF3K ITFG1 G3BP1 KIF21A YWHAZ PRPF8

Column: pone.0183908.s005.xlsx-S3_Table-Unnamed_3
Caption: differentially expressed, with 24 upregulated and 39 downregulated, compared to the no disease controls (**S3 Table**)  Differentially expressed proteins in islets from non-diabetic and Type 1 diabetes cases.(XLSX)  Click here for additional data file
Genes (63): REG1B RPL36AL ALDH1B1 CKB SCAMP1 ATP2A3 ERO1B NPTX2 CTRL RPL31 ADH1B SELENBP1 C9 PRPS1 INS EEF1A2 PCSK1 HNRNPH2 ABHD10 CRAT S100A10 LDHA LAMA2 PSME1 PNLIPRP2 PSMC6 APOH PFKFB2 SEC61B GSTM2 CEL HADH S100A9 SEC13 LDHB ABHD14B PTPRN UCHL1 SCGN VAMP2 H1-5 AOX1 SLC3A2 PNLIPRP1 ORM1 STAT3 FAM3C ACLY S100A8 PLCXD3 GPD1 ASB9 STXBP1 BLVRB GAA REG3A AHCY CPB1 COL1A2 PCSK1N CRIP2 GPD2 STX1A
